Paper: PMC6054736
Gene lists read by software from the paper's tables and supplementary files (Rummagene). Names were converted to human gene symbols, whatever the organism studied; row order is not kept.

Column: 13046_2018_Article_817.nxml--Target
Caption: CAR T cell therapy was initially conceptualized in **1**  Current Clinical Trials (as of April 2018)CD19MesothelinHer2PSCACEACD33GAPGD2CD5PSMA (PSMA/TGFβ)ROR1CD123CD70CD38BCMAMuc1EphA2EGFRVIIIIL13Ra2CD133GPC3EpCamFAP
Genes (12): CD19, CD33, CD38, CD5, CD70, FAP, GPC3, IL3RA, PROM1, PSCA, ROR1, TNFRSF17
